Paper: PMC10958972
Source: Rummagene, which extracts columns of genes from supplementary tables. Genes are given as human symbols even where the study used another organism, and not in the table's order.

Column: 13058_2024_Article_1809.nxml-Table_1-Gene_Name
Genes (37): RAD54L VPS33B PPP4R3A ABT1 HELQ EBF1 PGBD1 ZSCAN9 ITGA10 FAAH DPM3 ARRDC3 ANKIB1 AMFR MLLT10 ZNRF3 TGFBR2 THOC7 CHST9 ARHGEF2 SMAD3 PIP4K2A ITPR1 HJV TRIM31 ATAD5 PARP8 NACC1 CCDC88C ZSCAN23 SCAMP2 SIRT5 EGR2 BTN3A1 ZNF45 RAD51B UQCRH

Column: 13058_2024_Article_1809.nxml-Table_2-Gene_Name
Genes (23): CDKN2B OCEL1 NDUFB3 PELO HYCC2 DDA1 B3GALT4 LGR6 USHBP1 RPS18 C11orf65 CLK1 ACAT1 ZNF45 USE1 ANO8 GTPBP3 PIK3C2B EBF1 NR2F6 TP53 FTO WDR43

Column: 13058_2024_Article_1809.nxml-Table_3-Gene_Name
Genes (30): INHBB HSCB CCDC117 ACAT1 TNNT3 CCDC91 NEK10 HYCC2 XBP1 CHST9 LRRC25 LSP1 PIP4K2A SSBP4 RALB HNF4G TTC28 TOX3 MRPS30 CFLAR MDM4 ISYNA1 RUMY3 ZNRF3 COX11 ITGA10 NDUFB3 CCDC88C GIPR CHEK2

Column: 13058_2024_1809_MOESM1_ESM.xlsx-TABLE_S2-Unnamed_2
Genes (230): TLR10 EGR2 ABT1 CYBRD1 YY1AP1 PEG10 CSK PHTF1 EFNA1 BTN3A1 SUGP1 LRRC25 PLA2G6 ATE1 ANKLE1 COX11 CCDC91 L3MBTL3 ISYNA1 UQCRH FOSL1 WDR43 TNP1 RUMY3 DPM3 THBS3 PIDD1 RAD51B MAU2 GPR161 DCLRE1B ZNF703 GTPBP3 TP53 RUSC1 PPP2R1B ZNRF3 MARCHF11 PIK3R3 GATAD2A HYCC2 MTX1 ATG10 HAPLN4 CFL1 EFEMP2 LSP1 KCNN4 CMSS1 ADSL CLK2 NDUFB3 ADCY3 RCCD1 ARRDC3 STC1 CFLAR FBXO46 PPM1K CLK1 MIER3 CCDC88C SGCE HSPA4 NSMCE4A NDUFA13 DLX2 SKIDA1 PSMD6 B3GALT4 RANBP9 MAFF ZNF404 CCDC117 ELL ABHD8 CDCA7 MAP3K1 KCTD1 RPS18 LURAP1 PEX14 RALB VPS33B GIPR SGSM3 DFFA MUC1 ULK3 TMEM184B MRPL34 IGF2 SRGAP2C BAIAP2L2 ACAT1 MUS81 DDA1 NEK10 FLACC1 RUMY2 PGBD1 ZSCAN9 NSUN4 GBA1 LGR6 ITGA10 KANSL1 SEC22B PIK3C2B CENPS LINC02798 FAAH SCAMP3 SLC4A7 CRHR1 AP5B1 ANKIB1 MDM4 AMFR ITPR1 PKLR ZNF283 FGFR2 HCN3 PPP4R3A INHBB ADO GDI2 TRIM31 HJV LYPD5 CASP8 CPLX3 STXBP4 TERT FDPS BZW1 HNF4G SCAMP2 OVOL1 RASA2 ANO8 TGFBR2 ZSCAN23 OCEL1 FTO ARHGEF2 TNNT3 CYP1A1 CHST9 APOBEC3B NACC1 HELQ TOM1L1 PELO NTN4 MLLT10 KRIT1 EBF1 H2BC15 SMAD3 PIP4K2A MSTO1 KLHDC7A ATAD5 LYL1 RPLP2 LRRC37A2 TM6SF2 TEFM RMND1 SNX32 MYO9B CYP51A1 ENTREP3 TNFSF10 AKAP9 SSBP4 PAX9 NR2F6 RHOD BABAM1 MAPT XBP1 ZNF45 PARP8 SLC50A1 H1-5 ZBTB38 H2AC14 C11orf65 TRIM46 THOC7 CTSD BCL2L11 ZBTB2 USE1 RAD54L DAP3 SETD9 CORT ATXN7 CDKN2C ESR1 CHEK2 EDC3 CDKN2B VGLL3 HSCB SIRT5 CBX6 PRR33 ASH1L CBX8 RPS23 TLR1 RIT1 SLC22A5 FAM114A1 APOBEC3A PRC1 HSF2 MRTFA MRPS30 TLR6 TOX3 TTC28 USHBP1 ABRAXAS1 ZSCAN12

Column: 13058_2024_1809_MOESM1_ESM.xlsx-TABLE_S2-Unnamed_3
Genes (229): THBS3 PKLR SCAMP3 ATAD5 PSMD6 PHTF1 FBXO46 ANKLE1 MRPL34 NSUN4 NEK10 MUS81 MARCHF11 SIRT5 CFLAR KCNN4 LYPD5 DPM3 NSMCE4A ITPR1 MAP3K1 FDPS MAPT GATAD2A CDKN2C ZNF283 NDUFB3 ZBTB38 VPS33B DFFA TLR6 BAIAP2L2 CLK1 THOC7 BCL2L11 HJV RMND1 CCDC91 LGR6 ISYNA1 EGR2 GBA1 VGLL3 ATXN7 GIPR ABRAXAS1 CMSS1 KRIT1 SCAMP2 RUMY2 CENPS BZW1 PLA2G6 ANKIB1 RPS18 EFNA1 USHBP1 CBX8 CDKN2B TNP1 TLR1 SSBP4 RPS23 CPLX3 TGFBR2 MSTO1 RHOD ZSCAN23 FOSL1 MYO9B RUSC1 TEFM ARHGEF2 CYP51A1 PIK3C2B MAU2 FTO MTX1 L3MBTL3 LURAP1 CYBRD1 EFEMP2 ZNF45 CSK BTN3A1 TRIM46 HYCC2 HSPA4 APOBEC3A SRGAP2C LRRC25 ZSCAN9 DDA1 PIDD1 TOX3 BABAM1 TMEM184B RAD51B KANSL1 MDM4 AP5B1 RASA2 USE1 H1-5 SGCE GPR161 HCN3 PRR33 OCEL1 PRC1 COX11 SGSM3 H2BC15 ZNF703 FAAH H2AC14 OVOL1 SETD9 MIER3 PPP2R1B RUMY3 TNNT3 EBF1 CCDC88C APOBEC3B KLHDC7A SUGP1 WDR43 TERT NDUFA13 CYP1A1 SLC50A1 UQCRH ELL MRPS30 SLC22A5 INHBB IGF2 TOM1L1 ZNF404 SMAD3 C11orf65 DLX2 MRTFA KCTD1 ABHD8 CHST9 FLACC1 STXBP4 HAPLN4 PPP4R3A LYL1 GTPBP3 LSP1 RPLP2 LRRC37A2 ESR1 ENTREP3 TTC28 DAP3 ZBTB2 RAD54L TM6SF2 TNFSF10 HSCB MUC1 PAX9 NTN4 HNF4G CLK2 SEC22B ITGA10 PIP4K2A ADO ADCY3 RANBP9 HELQ RCCD1 ZSCAN12 SNX32 MAFF TRIM31 TP53 ANO8 CTSD RIT1 PEG10 AKAP9 ACAT1 FAM114A1 RALB TLR10 CHEK2 LINC02798 CCDC117 PEX14 ATG10 YY1AP1 PPM1K NACC1 PARP8 GDI2 CASP8 PIK3R3 NR2F6 PELO CDCA7 HSF2 ULK3 ADSL B3GALT4 CBX6 ATE1 CRHR1 MLLT10 EDC3 FGFR2 PGBD1 CORT AMFR XBP1 ASH1L ABT1 STC1 SLC4A7 DCLRE1B ARRDC3 SKIDA1 CFL1

Column: 13058_2024_1809_MOESM1_ESM.xlsx-TABLE_S3-Unnamed_2
Genes (192): ZNF283 TEFM THBS3 PPM1K DAP3 CRHR1 CHEK2 UQCRH AP5B1 THOC7 TNP1 ARRDC3 TGFBR2 MAFF PRC1 RAD51B HSPA4 ATXN7 TERT PIP4K2A NTN4 TNNT3 AKAP9 ESR1 COX11 ZNRF3 GIPR CMSS1 BCL2L11 EBF1 GBA1 KCNN4 MARCHF11 PPP2R1B FBXO46 CBX8 PAX9 MSTO1 VPS33B KRIT1 RUSC1 CDKN2C OVOL1 PIK3R3 SLC50A1 RHOD XBP1 PEX14 MTX1 CFL1 DPM3 CCDC91 ZNF703 GDI2 PPP4R3A FAM114A1 HNF4G CYBRD1 DLX2 MRTFA MAPT TRIM31 HSCB H2AC14 H2BC15 FGFR2 FAAH ZNF404 MRPS30 PARP8 TTC28 LINC02798 TRIM46 SRGAP2C ZNF45 MAP3K1 SIRT5 H1-5 FDPS ATG10 DCLRE1B CHST9 SCAMP2 ARHGEF2 ANKIB1 LYPD5 ULK3 RASA2 LRRC37A2 MUC1 BAIAP2L2 PLA2G6 SLC22A5 CPLX3 HAPLN4 SUGP1 SNX32 PHTF1 ATAD5 HSF2 RAD54L KANSL1 NDUFA13 TMEM184B L3MBTL3 SLC4A7 AMFR APOBEC3A GATAD2A SKIDA1 RUMY2 ATE1 TLR1 CTSD TOM1L1 STXBP4 KCTD1 IGF2 CLK2 RPS23 NEK10 YY1AP1 SGSM3 ADO ZSCAN9 PGBD1 MLLT10 HCN3 GPR161 MAU2 TM6SF2 PIDD1 ADSL ABRAXAS1 ZBTB38 ABT1 CCDC88C ELL ITGA10 MIER3 CCDC117 EDC3 FLACC1 CBX6 KLHDC7A PSMD6 CDCA7 ASH1L EGR2 FOSL1 RPLP2 LRRC25 SEC22B NSUN4 EFEMP2 HELQ PEG10 LURAP1 RIT1 STC1 ZSCAN23 TLR6 SSBP4 VGLL3 CSK RANBP9 SCAMP3 EFNA1 LSP1 HJV ISYNA1 SMAD3 APOBEC3B CASP8 TLR10 CYP1A1 RUMY3 TOX3 NSMCE4A SGCE LYL1 ZSCAN12 NACC1 ENTREP3 MUS81 CYP51A1 RCCD1 ITPR1 SETD9 BTN3A1 PKLR PRR33

Column: 13058_2024_1809_MOESM1_ESM.xlsx-TABLE_S4-Unnamed_2
Genes (59): RPS18 EBF1 CCDC91 ESR1 ZNF404 PIK3C2B TP53 MDM4 L3MBTL3 PEX14 CFLAR BABAM1 ACAT1 ANKLE1 SGSM3 OCEL1 HYCC2 RMND1 CLK1 CASP8 CORT LGR6 TNFSF10 ZBTB2 PELO MRTFA USHBP1 C11orf65 WDR43 TOX3 LSP1 NR2F6 DFFA CBX8 RALB ADCY3 NDUFB3 FTO TERT MRPL34 ANO8 MYO9B CENPS CDKN2B ABHD8 ADSL INHBB BZW1 GTPBP3 USE1 NTN4 KCNN4 ZNF703 PRR33 B3GALT4 DDA1 FLACC1 ZNF45 LYPD5

Column: 13058_2024_1809_MOESM1_ESM.xlsx-TABLE_S7-Unnamed_1
Genes (112): OVOL1 LYL1 TGFBR2 NEK10 ELL ZBTB38 SGCE ATE1 KCNN4 GPR161 HELQ NSUN4 SRGAP2C PAX9 RCCD1 FAM114A1 CASP8 PPM1K CYP51A1 MIER3 CDCA7 FBXO46 KLHDC7A TNP1 ITPR1 COX11 GATAD2A STXBP4 H2BC15 PRR33 THBS3 RUMY2 PEX14 KCTD1 CMSS1 ARRDC3 TLR10 RASA2 CCDC88C SETD9 ATXN7 TM6SF2 ULK3 RPS23 HSCB CCDC91 VGLL3 CHST9 SSBP4 CTSD MUS81 CCDC117 RUMY3 SLC4A7 MAP3K1 CYBRD1 EBF1 GIPR MRPS30 VPS33B RAD51B ZSCAN12 L3MBTL3 PLA2G6 RANBP9 TERT FGFR2 TRIM31 EFEMP2 TNNT3 ADO XBP1 CHEK2 TTC28 ISYNA1 ESR1 TEFM NSMCE4A APOBEC3B IGF2 HSPA4 NTN4 HNF4G MARCHF11 ATG10 HSF2 FOSL1 ZNF45 LSP1 TLR6 TOX3 SCAMP2 TLR1 APOBEC3A SGSM3 PRC1 BAIAP2L2 SLC22A5 MRTFA STC1 ATAD5 DLX2 FAAH ZNRF3 MAFF TOM1L1 AKAP9 PPP4R3A CDKN2C EGR2 DCLRE1B PIP4K2A

Column: 13058_2024_1809_MOESM1_ESM.xlsx-TABLE_S7-Unnamed_2
Genes (111): SSBP4 PEX14 ELL ATAD5 ITPR1 PAX9 RASA2 H2BC15 SLC4A7 TLR1 EFEMP2 EGR2 NSUN4 LYL1 COX11 HSPA4 TERT TEFM ATG10 GPR161 SLC22A5 RCCD1 TRIM31 VPS33B XBP1 ADO TLR10 GIPR MAFF OVOL1 ISYNA1 LSP1 TLR6 CASP8 MUS81 NSMCE4A TGFBR2 SGSM3 EBF1 HNF4G APOBEC3B ZSCAN12 HSF2 RUMY3 MIER3 PRR33 ESR1 HELQ FBXO46 IGF2 CMSS1 MAP3K1 TTC28 CDKN2C DLX2 GATAD2A SCAMP2 CYP51A1 TOX3 RUMY2 HSCB CDCA7 MRTFA L3MBTL3 NTN4 CCDC88C PPM1K FGFR2 TOM1L1 PIP4K2A PPP4R3A RAD51B PRC1 SETD9 RPS23 DCLRE1B APOBEC3A CYBRD1 FAAH TNP1 CHST9 SGCE ATXN7 VGLL3 CHEK2 MRPS30 ARRDC3 TM6SF2 TNNT3 STC1 CCDC91 CTSD KCTD1 FOSL1 FAM114A1 KLHDC7A ULK3 NEK10 CCDC117 THBS3 STXBP4 BAIAP2L2 RANBP9 AKAP9 MARCHF11 ZNF45 SRGAP2C PLA2G6 KCNN4 ZBTB38 ATE1

Column: 13058_2024_1809_MOESM1_ESM.xlsx-TABLE_S8-Unnamed_1; 13058_2024_1809_MOESM1_ESM.xlsx-TABLE_S8-Unnamed_2
Genes (40): MDM4 PEX14 L3MBTL3 MRTFA RPS18 DDA1 RALB PIK3C2B ESR1 CASP8 NTN4 DFFA FTO KCNN4 LSP1 SGSM3 CENPS ZNF45 BABAM1 ADCY3 ACAT1 ANO8 MRPL34 CFLAR WDR43 TNFSF10 ABHD8 CCDC91 ZBTB2 EBF1 RMND1 LGR6 CLK1 CDKN2B TOX3 INHBB ANKLE1 TERT C11orf65 CORT
